Paper: PMC6095043
Source: Rummagene, which extracts columns of genes from supplementary tables. Genes are given as human symbols even where the study used another organism, and not in the table's order.

Column: Table_5.XLSX-TableS5-Unnamed_2
Caption: Supplementary Table **5**  Click here for additional data file
Genes (80): KCNK4, ATP5MC1, DAXX, RBM6, SPCS1, HABP4, MAPK6, TMED4, ST6GAL2, MCRS1, GTF3C5, POLL, RAB3A, RXRB, PLCB3, PURA, C4A, L3MBTL2, VPS28, MAPT, TOM1L2, HPS4, GJC1, CALN1, NPM3, HARS2, SCG3, TRIOBP, DHRS11, SEMA3F, SNU13, BRD3, GPAA1, PMM1, DDX23, SND1, RFTN2, KNOP1, ACER3, RABEP2, CLIC1, MAF1, ACP2, BAD, ANAPC4, PIAS4, STYK1, CGREF1, STAU1, RAB13, GIPR, NUPR1, SULT1A1, THPO, ERBB3, BRD2, PSMC3, SCMH1, ACP1, HEXIM1, DESI1, SLC22A23, DND1, ARID1A, DZIP1, SP1, UBE2R2, FMNL3, FRAT2, MICALL1, CHADL, NOTCH4, WBP2NL, TMEM245, PEF1, C1QTNF4, PRSS16, CDK2AP1, PREX1, JUND

Column: Table_3.XLSX-Cognition-Unnamed_1
Caption: Supplementary Table **3**  Click here for additional data file
Genes (1133): GSDMD, LMTK1, SYCE1, CCDC159, C10orf90, DMPK, NUMA1, GLTP, EEF1AKMT2, RAB36, MPST, BTN2A1, PDLIM4, MRPL55, ARL16, PPM1N, ZNF513, BRD3, SESN3, NUPR1, GPSM1, RAPGEF3, FIBP, CERS1, MDK, IFT140, BCAM, KXD1, HMBOX1, KCTD11, TIMM10, CACFD1, ALS2CL, CDK18, TRIM8, LIN7B, ANKRD40, RUNDC3B, PPIP5K2, PTBP1, LRRC75A, KCNK12, GNA11, STARD7, RRM2B, HEXD, FRAT2, NEU1, ST3GAL5, TBC1D17, C12orf76, KAT8, TESC, LAMA5, ZNF334, EXOSC5, AUH, LTBP3, QDPR, TPD52L1, TOP1MT, SPECC1L, KDM6B, WDR4, ALDH5A1, ADAM33, PTGES3L, CWC25, GOLGA4, DUS2, RDH13, CAB39L, CXXC1, SLC4A1AP, MORN1, MAPK6, INPP5D, CDC123, TMEM120A, TESK1, FASTKD1, ARID1A, ACSL3, TAF8, DHRS11, MITD1, LLGL2, RABEP2, C1orf159, GNL3, IFT27, PHYHD1, RIIAD1, CHMP6, HIF3A, CCDC86, RASSF4, DBNL, A2ML1, NKD2, TMEM91, CD151, PCBP2, TAB2, GJC1, ORAI1, SSH3, PPP1R26, INPP5E, MEIS3, HIP1R, KLHL17, ACTG1, STAG1, UNG, KIAA0319, FGF12, KCNN3, INPPL1, ZNF205, NFATC3, TOMM40, TMEM163, LAMB2, MRPL23, ARRDC2, RAPGEF1, ZNF32, IL17RB, TRIM66, ICA1, GEMIN5, SORBS3, ZFAND1, DNAJB11, ASRGL1, RNASET2, POLR3A, TNFSF12, NPIPA1, TUBA4A, CDC25B, SDSL, NECAP1, WDR90, DUSP28, CES2, B3GNT9, FEZ1, PLEKHO1, ATP6V1A, DNAJC5G, JUND, TPRG1L, CENPB, TRAP1, GET4, WARS1, SHC2, FGF1, CRMP1, OGFOD1, BCL7C, PFKP, GTF2H3, LRCH4, TMEM14A, POLL, TRAPPC9, NCAPD2, APTX, AAGAB, CEP41, CFAP263, PNMA8A, NICN1, BGLAP, ACP2, PSMB2, SLC39A3, RPAIN, PMM1, MDP1, NUPR2, CPQ, KLHL35, B9D1, MTMR7, CBS, CACNA1B, GPAA1, BMP1, SYNGR2, COL11A1, ZNF106, USF2, ZNF554, CERS2, ME3, FIZ1, MMP14, DDHD1, ZGLP1, ECHS1, EIF2B3, IFT22, MAPT, CAVIN1, CYTH1, ATG7, ZSCAN18, KNOP1, PIAS4, DOT1L, COL26A1, OBSCN, MLF2, PRODH, DBF4B, HSD17B8, ITIH4, NME4, ATP6V1G1, ATAD3B, ADAM22, WDR45B, TADA3, PRSS16, NBEAL2, ARHGAP35, BDH1, CHRAC1, PLCE1, SHROOM1, CLDN9, PLEKHB1, ASPRV1, ANKRD23, MAP6D1, EHD3, CALN1, VEZT, RNASEH2C, DDX25, WNT10B, CMTM3, CHLSN, PBXIP1, HPR, TMPRSS5, ABCB8, RBFA, TNIP2, SLC5A3, PAOX, SPRYD7, NTAN1, MAP2K1, PPM1G, BRAT1, PTGES3L-AARSD1, CGREF1, TRIM26, OLFM1, IVD, WDR86, LASP1NB, MRPL34, IQGAP1, COL16A1, KLHL22, SETD1A, OXA1L, MRPL12, TSPYL5, ANXA7, GTF3C5, HID1, STK38, NKIRAS1, PHLDA2, ISCU, CTSH, IDH3B, VEGFB, CCDC40, OSBPL11, MATCAP1, YPEL3, OTUB1, MEAK7, PDCD6, RBPMS2, GYPC, SUN2, CCDC9B, EP300, CDO1, SPR, ITGB1BP1, PHLDB3, LYRM9, PABPC1L, CASC3, TRIM45, B3GALNT1, AXIN1, SLC25A18, PADI2, FBL, SPRN, ZNF488, DPY19L2, PABPN1, KLC1, SYN2, MPND, HSD17B1, ZBTB47, DCBLD1, TSC22D2, LNPK, PSMG1, PGAM2, PLTP, GOSR2, SLC25A48, PPARA, TMEM245, PMS2, SEMA3F, GOLGA8B, GSKIP, FGR, ZNF592, EHD2, TMEM63A, MRS2, ZFP91, GALNT11, NINL, RNF187, RXRB, ST3GAL3, SEC16A, DNAJC30, NUDCD3, SCN3B, PIDD1, CNPY2, SLC25A1, NT5DC2, KIF19, KCTD13, DDX51, PNPLA6, CLIP2, PRMT8, HYI, TMC6, PRR13, TEAD3, CPNE2, GUCD1, PRPF4, TCIRG1, CTCF, FAM53B, MPI, AKT1, GGT1, TMCC2, BPGM, PICK1, STYK1, MYO1C, REEP1, DNAAF5, APRT, CCDC88B, GSTA4, SRD5A1, MEPCE, CAPN15, ZBTB7B, SPOUT1, MRTO4, GJC2, C4A, RNF13, NPTXR, IAH1, WBP2, CDK2AP1, DDIT3, FLYWCH2, OAZ1, RTN3, ZNF787, TGFBI, SULT1A1, TM2D1, WDR6, GABARAPL1, TRAPPC4, VMA22, RNF130, TCTN3, KHNYN, NUDT2, FAM171A2, SPTSSB, MCRS1, MDGA1, FUZ, ABHD6, ASAH1, RFTN2, CEP97, ATP6V0E2, COL6A1, STARD10, TOP3B, PRKAG1, RBM6, TRIM54, BOK, MED1, SNRK, PKN1, ASB2, CYP2C8, PEX7, GLOD4, PAM, CFAP36, DIRAS1, HPCA, RPLP0, KDM1B, NDUFV1, ECE1, CLEC18A, EFTUD2, HSBP1L1, ENPP5, CYB5R2, STX4, TOGARAM2, CFAP410, CHCHD2, INPP1, FLCN, CCDC97, FARSA, RFC5, SHD, POLR3K, SEMA4G, DAXX, SLC22A23, NAA38, TBKBP1, MRPL37, POGK, RFLNB, RNF213, MDH2, NALCN, PROCA1, TTC5, PIF1, CHD1L, TMEM141, ARHGEF37, C1QTNF5, FLOT1, CORO2A, CASP9, UNC79, HSD17B14, CAMK2G, BYSL, ADAD2, LRP2BP, DAAM2, RNF114, PPP2R1A, CLCN7, TAX1BP3, SLC45A3, UCKL1, MVB12B, KDM3A, TBC1D31, VIPAS39, NAPA, THPO, IFIT2, DPM2, CHDH, GALM, KCTD4, HMG20A, CHP1, PEF1, TRAF2, PHF19, NAP1L5, MRPS10, CCDC184, SZRD1, MAP3K11, VASP, JUP, KTN1, NDUFS1, COL27A1, STOML1, NAGLU, ZNF276, TRIM47, MSTO1, LDLRAP1, ZNF652, PRPF19, ZNF382, ADORA2A, SLC27A4, CRYBG3, DTD1, MT1E, TRIP11, NPRL3, ACP1, NF2, ICAM2, COPS7A, CLN8, NRIP2, FGF9, ZNF467, BLOC1S1, PFN2, GNAI2, AGPAT1, ZNF547, DESI1, TSPAN9, TUBG2, SMG5, MIER2, ZNF471, TRAF5, GFM1, THSD1, EHD1, RHOV, EML6, VPS25, PLEKHA4, TCF3, FTSJ3, NRN1, SEZ6L2, SELENOP, HARS2, TCEA3, NWD1, PYROXD2, JAKMIP3, C20orf96, SPACA6, PLOD1, ERBIN, DUSP1, NSL1, MTFP1, SOX10, KPTN, CARS2, SMTN, DYNC2LI1, PYCR3, MED4, NKX6-2, H1-0, ABRACL, TPM1, ATP13A1, RINT1, LHX2, SUSD1, BACE1, ATP5MC1, TFPT, NLK, ZFP64, PLIN2, KCNJ10, ADAMTS13, ASAH2B, FNBP1, GAS2L1, FTH1, C17orf58, TACO1, BRD9, COL9A2, MAF1, NREP, HACE1, ICOSLG, DIXDC1, SLC41A3, PLEC, NIPSNAP1, ASIC1, PSEN2, ATN1, EFHD1, DHX35, CFAP69, IRF2BP2, ACADVL, MIF4GD, SCRIB, PFAS, SLC25A39, KLKB1, RAB3A, ATP6V1G2, PAN2, ANKMY2, GABPB1, PURA, SRD5A3, ZHX1, MRPL28, RAB14, NDUFA5, UNC119B, PEX16, DIABLO, PARP9, GRIA4, CASKIN2, RASA4B, MYADML2, NPM3, RAF1, MFSD6, ARAP1, ZCCHC17, COX15, FAM234B, LRPAP1, SLC5A11, PIGZ, PCSK6, STRIP2, PIK3C2B, NHLRC3, TCIM, TSEN54, TCERG1, SPCS1, AIF1L, CABLES2, TMEM107, TWF2, ACAD9, OSBPL2, ITGA5, ACER3, LYNX1, UBA52, SHB, RRP1B, FCGRT, SCG3, TRABD, PPDPF, ZNF789, TAPT1, FAM124A, STAMBPL1, EXOSC6, IFI27L2, MEX3D, MAL2, GPR37, HIGD1B, FXYD5, JMJD4, NIPAL2, MTR, ZNF493, MST1, HSD11B2, TUBA1B, AP1S1, CCNG1, TULP3, AK4, ELP3, NPTX2, VRK1, CAMK4, TIGD7, ATP6V1C1, SLBP, CCDC32, PKMYT1, DYNC2I2, ZCCHC24, SLC25A11, DENND2A, TPI1, PIN1, CAND1, GOPC, ASS1, SMIM7, B4GALNT4, PAXX, UBAC1, TSPYL1, EIF2B1, ADIRF, RMND1, NDUFB5, RAE1, CEP83, XRCC6, GDI2, COL5A3, MAST3, TATDN3, PLPP2, POU3F3, SEMA4F, TGFB1I1, PNMA1, C1QTNF4, MEAF6, FCHSD2, MAPK13, FERRY3, TMEM176A, MAP1LC3A, CIPC, ZDHHC6, GSS, TTYH2, ATG4B, AP3S1, NDUFA7, FZD9, MYO9B, RAD1, PPP1R1A, ZNF529, SDAD1, ZNF496, MTMR10, MTG1, EXT2, PPP4R3A, TPBG, HAP1, BCAR1, SERHL2, DHDDS, SAR1A, RFFL, NIBAN2, ATG4C, GRB2, ABCA7, FMNL3, RAB29, RASSF5, PPFIBP2, SDHAF1, ZNF622, PHKG2, LRRC8B, TRAF4, ZNF768, PSD2, IRF7, LINGO3, ANLN, CATSPERG, CINP, MRNIP, MIER1, NDUFS4, PARN, MTHFR, LETMD1, H2BC5, KANSL1, COL6A2, ALG9, JRK, CIAPIN1, GOLT1B, AMACR, SMAP2, USP34, MRPS7, NES, TOR1A, TMC8, TMCC3, TMED4, THUMPD3, KANK2, CPNE1, PYCR2, SYNJ2, LRRC58, EARS2, EZR, UBE2QL1, AASDHPPT, PLEKHM2, RANBP1, ZNF329, CHRNB2, NOS2, SEMA6D, SLC4A11, CEP20, CHRNB1, NDE1, ZNF704, RGS3, ANKRD24, IMMT, WBP1L, PAK4, NDFIP1, PLIN3, GIPR, SNAPC5, HNRNPUL1, COA1, PDLIM2, MICALL1, SIRPA, DOCK5, ATP6V1E1, PLK5, PPP1R14B, E2F4, PRDX1, LSM4, TMEM97, CLUL1, CTDNEP1, APBB3, GLI4, ST6GAL2, MAX, LY6G5C, EEIG2, EID2B, SNPH, LDLRAD3, BTBD6, STX1B, ZNF528, PCYOX1L, FBLN7, PAFAH1B1, AZGP1, ANKRD30B, HMGN4, SSR3, CDC26, DND1, SIRT2, DOP1A, MVB12A, CPT1B, SF3B2, SPCS3, HSPA4L, BAIAP2L2, TMEM86B, STMN4, HMGCR, TRMT44, TEAD2, NUDT7, NFKBIB, RPP21, CEP112, H1-10, TTC19, EPS15L1, CDC42EP2, ACSS2, PLCB3, PACSIN3, NACC1, CERS4, SASH1, HMGN2, DUSP2, TNFRSF18, RIMS2, POLE, MCM7, ITPK1, TIMCC, ERCC3, ERBB3, PNPO, TOP2B, GNA12, DMKN, LRRC59, UPF3A, POLR3F, PNPT1, PAAF1, SERINC3, SP1, LARP7, NOTCH4, DSN1, ANO5, TRIM56, ANKMY1, SRRM2, ARL6IP6, PREX1, GSDME, NFKBIA, CDK11A, HEXIM1, LIAS, FCHO1, LRCH3, HABP4, PEG3, U2AF1, DYNLL2, UNC5B, IP6K2, PINLYP, CAB39, SCARA3, MED29, ALG14, DDX23, CLASRP, SIRT5, CFL1, BLVRA, MT1M, PITPNA, SIGMAR1, RASSF8, CLSTN3, TSLIG3C, CTSB, SPON2, MRAS, PTCD2, PLAAT3, PPP4R2, PODXL2, LSS, WHRN, FURIN, DNAJC24, EVI2A, MIGA1, HSD3B7, PRKD2, USP40, RERE, CCNO, DOC2A, MSH2, RIPOR3, POLD1, FAAP20, HSPA2, SNRPC, ATP6V1E2, EMC1, VTA1, PRRC2A, HOMER3, TXLNA, FAM171A1, AP2B1, SNU13, SUGP2, CREBL2, C1orf115, PGPEP1, GNG4, STRADA, UCK1, CARHSP1, STXBP1, CPM, ADAMTS8, NSUN2, SH2B2, ACADSB, SKIC8, D2HGDH, JAZF1, KRT222, ZNF688, SAT2, FAM107A, PAFAH1B3, ADGRA1, GNG7, P2RX7, ACTMAP, FEM1B, MRPS5, ZNF608, DZANK1, GRAMD1C, ULK3, RSAD1, MPV17L2, CPSF1, ASPH, MAPK8IP3, ZNF226, CYP26B1, TUBB3, SMPD4, CYB561, RAB13, BORCS5, TMEM38A, G3BP1, AMN1, METTL25B, LHPP, CASP7, ZNRD2, DPP7, CDADC1, SHKBP1, SLC25A37, MAP2K7, MRPS27, SLC25A3, CFAP90, TUBGCP6, PRMT6, PYGM, KIAA0930, CDK19, DDB2, HOPX, NCKAP5L, LRRC56, DNAJC7, LIMA1, SND1, POLDIP3, BRD2, ZNF580, HPS4, SRRT, ZNF76, SLCO3A1, BCL2L1, OGFOD3, PLEKHB2, EID2, B3GLCT, PTRH1, GAB1, PRIMA1, NTN4, TRIP4, LRRC4B, LRRC39, TMEM234, ZNF518A, SIPA1, FBXO2, MCAT, SFTPD, FN3KRP, SLC4A2, PSMC3, ZNF717, CLDN15, RAD51C, SEMA4A, ACSL1, MED25, SNX33, DBT, YY1, PXDC1, PRDX2, CCT6A, SMYD5, ZSCAN1, CAMK1G, NPFF, SPG21, LYPD5, SWAP70, ZNF558, SLC38A2, AMD1, SNAP23, RRM1, SYT5, PRAG1, PIK3CD, TRIM35, BEND7, NUDT21

Column: Table_3.XLSX-CogDec-symbol
Caption: Supplementary Table **3**  Click here for additional data file
Genes (1059): PAM, ZBTB47, SEMA4F, KDM3B, NECAP1, PTCD2, PCYOX1, H1-0, COL6A1, CPSF1, SNX1, DHX35, HMBOX1, RNF213, ZCCHC17, MYO1C, DBF4B, NAP1L5, EARS2, DBT, CYP26B1, MAPK8IP3, SDHAF1, DDB2, RFLNB, MVB12A, TSPYL1, ALG9, SUSD1, FGF9, MTG1, RPLP0, SF3B2, PEX5, H1-10, CTSH, GNPTAB, SCG3, IFT140, BOK, ZNF547, WDR86, PIK3R3, NRN1, GOLGA4, ISG20, EEIG2, SMPD4, GAS2L1, NFASC, CNTRL, ALS2CL, RBP7, DNAJC30, GCC2, FLOT1, CREBL2, CYB5R2, CELSR2, ZSCAN21, ACADVL, SAT2, MTRF1L, MRPL34, RNASEH2C, BRD9, TEN1, ZNF608, ZNF493, MTHFR, PCYOX1L, CRYBG3, GET4, TMED4, NPIPA1, B9D1, BBOF1, COX15, HPR, TMEM97, ZNF704, SLAIN1, LSS, PLEKHO1, LMTK1, EFTUD2, NUDT7, TMEM14A, UBE2R2, TMEM234, NIPA1, DMKN, FAM107A, ACSS2, PIAS4, B4GALNT4, SPOUT1, SAR1A, APTX, OBSCN, INPP1, RBFA, STAU1, MITD1, ASS1, SDSL, PARN, WBP1L, STX1B, NUDT2, RPS25, SPECC1L, DND1, NPM3, KIF19, SFTPD, ZFP41, SESTD1, AUH, XRCC6, ANKRD40, PFAS, SCMH1, DIP2B, ICOSLG, ZNF382, LYRM9, MRPL55, SEZ6L2, EHD1, TMEM120A, PSMB2, TM2D1, ANKRD23, PDCD6, FAM13B, TWF2, SMTN, TEAD2, UBA52, PPP1R14B, PNPO, FTSJ3, TAPT1, E2F4, METTL25B, ARPIN-AP3S2, PIM3, ULK3, VTA1, MDK, LAMA5, PIN1, PKMYT1, TRIM26, WDR6, COA1, SPP1, SRD5A3, H2BC5, NREP, MATN2, ZNF212, ATP6V1G1, POLR3F, DDX51, ISCU, BRD2, FZD9, RAB13, NTAN1, DDX23, RFFL, SWAP70, PLEKHG3, RASSF4, HAP1, CPPED1, CLIP2, PLD6, COL26A1, RBPMS2, CERS1, FAM89A, CHP1, PBXIP1, PPP3CC, AGPAT1, PEX7, DAAM2, CDC26, COL6A2, SLC25A18, TEAD3, ANKRD30B, NME4, CTDNEP1, SLC25A11, PFKP, TCERG1, LRRC8B, IMMT, TMEM63A, NOTCH4, RAD51C, SLC45A3, NKIRAS1, TRIM8, PAXX, LLGL2, CEP112, IFT27, TPM1, DOCK5, ATP6V0E2, TRIP4, STAG1, COL9A2, SCRIB, RERE, TRABD, ATP13A1, SERINC3, ATN1, GNG4, SLC4A2, SYN2, ARL6IP6, TMEM163, UNC5B, DOT1L, TTC19, TMEM107, SSR3, MED29, IAH1, PMS2, HMGN4, FERRY3, GJC1, ZSCAN18, TRAF4, NDUFB5, GNG7, JAKMIP2, DUSP28, KLHL35, ALDH18A1, UNC13D, RAE1, TMEM141, CNTN3, MIF4GD, CCT6A, MIGA1, RHOV, RRM1, C1orf115, ZNF518A, PADI2, KCNK12, PPP1R26, LTBP3, TRIM54, FGF12, VASP, SOX10, GGPS1, EFCAB7, CDK18, CIPC, WBP2, C20orf96, SERHL2, ENPP5, HOPX, FBXO2, TRAPPC9, SORBS3, DHFR, CHSY1, CACNA1B, SHC2, TSEN54, ASIC1, ZNF30, GOPC, SIRT2, PIGZ, POU3F3, MLF2, EIF2B1, DZANK1, CINP, GSS, SLBP, JAKMIP3, MTFP1, TIGD7, PHF19, ANXA7, ATP6V1E1, ATP6V1G2, PEX16, MAP1LC3A, TOMM40, CDCA7L, DHDDS, USP34, BCAM, CEP20, RRM2B, HOMER3, FBXO27, SIRPA, LY6G5C, CHDH, RANBP1, INPPL1, TRAF2, MTR, PLAAT3, SLC25A3, ANO5, ST6GAL2, KIAA0930, GPSM1, FAM124A, TCIM, MED1, ZNF276, RFC5, SHD, MRPL37, GLTP, ZNF622, SLA, BAIAP2L2, GTF2H3, PPP4R3A, NSUN2, BCL2L1, ALDH5A1, VEGFB, NCKAP5L, SPRN, DHRS11, CNPY2, NINJ2, ATOX1, LHPP, LIPE, STRADA, PPIP5K2, EHD3, GNA11, AP2B1, CPQ, DNAJB11, ASPH, C10orf90, WNT10B, B3GALT4, MAL2, CCDC40, CCDC32, NES, CAMK1G, TOP1MT, C17orf58, ICAM2, ATP6V1C1, TRIM35, LARP6, TAB2, HID1, ZFP64, PLCE1, TMCC2, PPFIBP2, FAM53B, PPARA, FEZ1, NIBAN2, PXDC1, RIPOR3, MAX, HLA-C, DESI1, SLC4A1AP, PAK4, CNGB1, RGS3, CDC123, ANKRD24, PPDPF, PSEN2, SCARA3, SEMA4A, ANKRD16, NPFF, PRPF19, HPCA, SPRYD7, DAXX, GEMIN5, MIER1, CFAP69, MPV17L2, PYGM, AMACR, MATCAP1, UNG, ZNF513, NIPAL2, PLEKHB2, CCDC86, MRPL12, THPO, PGPEP1, IFT22, CLASRP, OTUB1, RNF13, ZNF789, DPY19L2, SNAPC5, DUS2, FAM171A2, KAT8, KLC1, PAFAH1B3, COL5A3, HIGD1B, GPAA1, ZNF787, NTN4, PABPN1, RXRB, ASPA, CLSTN3, DIRAS1, CATSPERG, TBC1D17, NKD2, ZNF467, STARD9, ADA, RAB3A, SRRM2, SELENOP, MEPCE, ARL14EP, GDI2, TBC1D31, ME3, RTN3, ZNF488, TMEM74B, HSD17B8, PEG3, CSNK1G2, HEXIM1, LSM4, DTD1, ZNF76, TCIRG1, MDGA1, MDH2, RNF187, AAGAB, SEMA4D, ZNF205, ERBB3, ANKMY2, GALNT11, CHD1L, REEP1, FURIN, EP300, TRAP1, ADORA2A, UBAC1, LRRC75A, TMC6, NACC1, PKN1, CHCHD2, DUSP1, TOP3B, ACAD9, PMM1, ZFAND1, LNPK, NWD1, CIAPIN1, SSH3, VPS25, FNBP1, RPL13, GFM2, CYTH1, SLCO3A1, PLEKHA4, ZHX1, PLPP2, CAMK2G, DZIP1, MYO9B, TADA3, PYCR3, SNX33, ARHGEF37, FGF1, NT5DC2, L3MBTL2, TUBB3, PLEKHM2, NUDCD3, CABLES2, LIMA1, CLN8, STX4, CASKIN2, PDLIM4, C1QTNF5, KLHL22, SRD5A1, ZNF429, HMG20B, AMD1, MTMR7, SZRD1, APBB3, KANK2, COL9A3, ZNF580, RAPGEF1, DLG5, FRAT2, STARD7, HYI, RAF1, FBL, TOM1L2, TARS2, LRCH3, SPON2, KDM1B, ATP6V1A, YPEL3, TUBG2, MRNIP, G3BP1, PACSIN3, TMEM245, CDK19, RIMS2, ZNF652, DOC2A, PLIN3, SH3GL3, PRMT8, CAPN15, JMJD4, TMCC3, NDUFA7, MICALL1, UNC79, STXBP1, PPP1R1A, ASAH1, RIIAD1, CHLSN, ZNF529, PCSK6, TPD52L1, ZNF667, P2RX7, PIK3C2B, FXYD5, A2ML1, FCHSD2, PNMA8B, RAB29, ORAI1, NAGLU, EVI2A, SLC25A39, SETD1A, ZNF32, CPM, TMEM38A, SLC5A11, CEP41, CERS4, DHX38, CLCN7, TUBGCP4, NUCB1, B3GLCT, ABCB8, RAPGEF5, AZGP1, PODXL2, KDM6B, CYP2C8, SUN2, PTBP1, SPACA6, SHB, DOP1A, ERV3-1, SH3BP5L, SZT2, MCM7, SPTSSB, SPG21, LDLRAD3, NFKBIB, SACK1H, PIF1, FAM171A1, SLC6A6, ZCCHC24, TACO1, POLR3A, MRPL27, PITPNA, C1orf159, LRP2BP, FAM234B, SMG5, VRK1, LIAS, QDPR, SPCS3, ITPK1, STARD10, NCAPD2, NRIP2, MYADML2, HSD17B14, HARS2, PTRH1, RASSF8, ACADSB, SPIRE1, YY1, PABPC1L, NAPA, CAVIN1, ADIRF, TATDN3, EFHD1, BDH1, EMC1, IFIT2, ACOX1, GABARAPL1, KRT222, PNMA8A, DUSP2, NDUFA5, CDK11A, MAST3, LAMB2, CCDC97, PSD2, TIMM13, POLR3K, OAZ1, CERS2, CCNO, NBL1, BORCS5, ASB2, POLG, GOSR2, STAMBPL1, PARP9, C1QTNF4, STRIP2, FIZ1, TRAF5, AKT1, FARSA, ACER3, HSPA2, PNPT1, DIXDC1, CHRAC1, ADAM33, SPCS1, GPR37, HAUS6, TMUB2, LRRC56, TTC5, EXOSC6, CWC25, RMND1, HSPA4L, KCTD13, EIF2B3, SULT1A1, RFTN2, GTF3C5, HNRNPUL1, LINGO3, NHLRC3, FAAP20, BMP1, CTCF, PPM1G, ST3GAL3, PICK1, PURA, JUP, MCAT, PDLIM2, SYCE1, C12orf76, FTH1, CFAP263, DYNC2LI1, USP40, ZNF592, TTYH2, DCBLD1, SLC22A23, TRMT44, GNL3, DDIT3, TXLNA, EXT2, TGFBI, UPF3A, TRIM66, PAOX, HEXD, TPBG, CDADC1, MEAK7, MRTO4, ITGB1BP1, PROCA1, UNC119B, CDC42EP2, TRIM45, ARRDC2, TCTN3, IVD, SEC16A, KANSL1, TSC22D2, ACTMAP, PHYHD1, ACTG1, SLC4A11, EXOSC5, MEST, MTSS2, CRMP1, PTGES3L-AARSD1, LYPD5, BGLAP, DENND2A, OSBPL2, TCF3, SRRT, MAPK13, VEZT, MEX3D, DNAJC24, ZNF404, PLTP, OLFM2, KPTN, PPP2R1A, KCNJ10, TGFB1I1, ADAM22, TRAK2, DHCR7, COL27A1, THUMPD3, TRIM56, TRAPPC4, PEF1, SHKBP1, SLC38A2, TMPRSS5, BPGM, CEP83, TMEM255B, EEF1AKMT2, SDAD1, TMEM184B, RAB14, GNAI2, TCEA3, GAB2, ZSWIM7, NUMA1, GIMAP5, PAFAH1B1, ECE1, NUPR2, ACSL3, MEAF6, PCBP2, STOML1, ZNF471, CLDN15, ARAP1, ITGA5, CASC3, OSBPL11, EML6, HIP1R, CMTM3, PREX1, ZNF768, TRIM47, DMPK, ACP1, DPM2, BTBD6, GSKIP, FLYWCH2, RUNDC3B, RAB36, PLCB3, UBAP1, STRN4, PTGR3, SH2B2, B3GALNT1, PLK5, FOXK2, CPT1B, MORN1, PRAG1, NSL1, AMN1, NPRL3, ALG14, BCL7C, CARHSP1, MAP2K7, COPS7A, NKX6-2, DYNLL2, SEMA4G, MTURN, U2AF1, KTN1, CCDC159, AXIN1, NUDT21, PHLDA2, ATG4C, GJC2, FBLN7, TPRG1L, LDLRAP1, NLK, IRF2BP2, WHRN, PHLDB3, RBM6, PRPF4, WDR90, SERTAD1, LETMD1, MPND, CCDC9B, BEND7, RAPGEF3, ITIH4, GLI4, ARID1A, HABP4, ASRGL1, MEIS3, MRPS10, DBNL, SLC5A3, KCTD11, CGREF1, TMEM9, UBE2QL1, NBEAL2, ADGRA1, SETMAR, DDHD1, RNF130, SND1, APRT, ZFP91, CYB561, LRCH4, FXYD6, ABRACL, FCHO1, BCAR1, COL11A1, NOS2, ACP2, INPP5D, ZNF528, SLC31A2, ZNF334, EID2B, RIDA, CDK2AP1, CAB39L, ATG7, WDR45B, MAP6D1, MRPS27, PRDX2, OGFOD1, EZR, SMYD5, CBS, GUCD1, NDUFV1, FMNL3, HSD3B7, HSD11B2, ACSL1, KDM3A, NIPSNAP1, AK4, GLOD4, CHRNB2, PAAF1, GAB1, WBP2NL, MMP14, SYNJ2, MAF1, DDX25, ZNF391, CASP9, RPAIN, NUPR1, CENPB, HPS4, AP1S1, GIPR, VMA22, SHROOM1, UCKL1, SLC41A3, NDFIP1, D2HGDH, PYCR2, CDO1, CTSB, PLEKHB1, ZBTB7B, IL17RB, FCGRT, PNPLA6, TIMCC, GSTA4, NEU1, ICA1, PRR13, MSH2, ANLN, CKLF-CMTM1, TSLIG3C, DSN1, STK17A, GYPC, USF2, SP1, LASP1NB, PSMG1, SEMA3F, DNAAF5, MT1E, SYNGR2, TFPT, POLD1, GOLT1B, GGT1, TNIP2, HIF3A, HACE1, PRSS16, WFDC2, SNX27, AIF1L, PIDD1, BLOC1S1, SASH1, PFN2, NALCN, NFKBIA, NISCH, ATG4B, CPNE2, TAX1BP3, UCK1, BRD3, WDR4, OGFOD3, JUND, PGAP3, GSDMD, ARL16, STK38, ABCA7, NICN1, LRRC4B, PLEC, SCN3B, ZNF783, RABEP2, SIRT5, RASA4B, HMGN2, EID2, MRAS, MRS2, PRIMA1, EHD2, VIPAS39, MTMR10, FAM229B, PAN2, RPS2, SYT5, CDC25B, POLL, MPI, TRAPPC2L, FGR, SUGP2, CXXC1, CD151, TNFRSF18, IQGAP1, PRKAG1, TUBA1B, PDE8A, TSPYL5, FAM131C, PGAM2, NPTXR, PIP4K2A, PINLYP, ECHS1, IP6K2

Column: Table_3.XLSX-Amyloid-symbol
Caption: Supplementary Table **3**  Click here for additional data file
Genes (733): PYROXD2, TRIM44, DOC2A, EFTUD2, CLUL1, ICA1, CYB5R2, PODXL2, NIPAL2, LRCH4, CD9, PLEKHB1, UCKL1, BCAR1, EML6, PXDC1, EID2, RND1, GAS2L1, RITA1, RMI2, STK4, KIAA0930, CD37, FGF1, MT1E, ATAD3C, GLTP, ADAM33, HMGCR, KHK, ZNF584, PRIMA1, SOCS6, PLPP2, MRPL24, A4GALT, SS18L1, WNT10B, SEC14L2, AMD1, AK4, LIMA1, SKIC8, HABP4, PLAAT3, MVB12A, PEX7, DUSP28, HEXIM1, CHADL, ZNF768, DNAJC5G, HSPA2, SAMD12, ASPRV1, CRYBG3, OTUB1, ACHE, RAB3A, COL27A1, CBS, TNFRSF18, ARFGAP3, ZNF334, ATP6V1A, PIGZ, MSTO1, PIN1, ST3GAL3, SRRT, GSS, NDUFB5, CAB39L, TOP6BL, CINP, PLPP6, PDLIM4, VTA1, CREBL2, ASS1, CCDC78, NAPA, SOX10, VRK1, TOMM40, SASH1, GSKIP, DIXDC1, EMP1, LDLRAD3, FURIN, SCARA3, SCRIB, OLFM1, CHRNB2, NUPR1, DHDDS, GABARAPL1, ATAD3B, MTHFR, RIPOR3, NFATC3, SIPA1, CCDC9B, ACSL1, ECE1, BDH1, SMKR1, ITGA5, RANBP1, PLTP, DHRS4, EID2B, FAM107A, UBAP2, BMP1, HSPA4L, SELENOP, DAXX, KCTD11, SNX1, PDCD6, CPNE2, CHRAC1, NEDD8, LTBR, COL6A2, NUCB1, DIRAS1, COL5A3, FCGRT, RFFL, TAB2, CCNO, LSM4, CLN8, ATP6V1E1, RIDA, FN3K, MDK, SPIRE2, U2AF1, NOTCH4, TEDC2, XAF1, SEMA3B, LASP1NB, STOML1, CORO2A, TPD52L1, SDHAF1, POLR3A, MTSS2, MCAT, GTPBP3, FCHSD2, SRD5A1, CEP97, BCL2L1, CYTH1, PHLDB1, SULT1A1, DMKN, GALNT11, MYO9B, PRR13, APBB3, ABCA5, DZIP1, MEAK7, PRPF4, NKIRAS1, OVGP1, DDX25, SORBS3, LDLRAP1, TRIM54, WFDC2, SYN2, PADI2, MRPL23, MAP3K11, PURA, CCDC159, FGFRL1, SPTLC2, COQ3, RPS16, IFI16, GATD1, CYP26B1, BYSL, CDO1, POGK, CDK18, MYO15A, SPACA6, EFHD1, PIP4K2A, TRAPPC2L, POLR3K, CNP, EPHB4, FAM234B, DUS2, UCK1, POLDIP3, TMEM176A, SHROOM1, FBLN7, SPTSSB, KTN1, PLEKHO1, WIPF1, TRIM66, NAGLU, CFAP69, SUN2, C10orf90, SLC7A8, ARRDC2, CCDC97, EXOSC5, STYK1, B9D1, SPCS1, PCBP2, RAB29, ZNF592, NKX6-2, EPS15L1, CSF1R, BBOF1, ANLN, MTG1, ABRACL, CLIC1, GIMAP5, SYCE1, UNC5B, GYPC, ANKRD30B, SLC4A11, SLC31A2, PRMT8, RPA3, EIF2B3, EZR, NUP62, WDR45B, PLCE1, IDH3A, HMBOX1, TUBA4A, PLEKHG3, TUBB3, VASP, FOXRED1, SEMA4F, C1QTNF5, MYO1D, TRIOBP, MDP1, RAB13, SLC22A23, CD151, NIPSNAP1, PCSK6, DAAM2, ALS2CL, CASC3, KDM3A, STXBP1, TMEM141, C4A, PPARA, TMEM97, MAST3, TOP3A, EXOSC9, TREM2, AADAT, MRAS, GUCD1, TRIM56, PHKG2, LTBP3, TOR1A, PNMA8A, CAMK4, FAAP20, LYRM9, PCYOX1L, CDK2AP1, MAPKAP1, ANO5, SPON2, PDLIM2, CPM, LRP2BP, SHKBP1, TNIP2, TMEM107, HP1BP3, LYPD5, TBC1D31, PRC1, MVB12B, MPST, ZMPSTE24, SETD4, ACADSB, PLIN3, GNAI2, FNBP1, CGREF1, SP1, PKN1, EVI2A, CYC1, MORN1, PLEKHH2, PDPN, FAM171A1, NDE1, LSS, FAM124A, LETMD1, ZBTB40, PFN2, GOPC, GAB1, RAE1, ACSL6, SIRT2, PHF19, IP6K2, MRTO4, LAMB2, FGR, PLEKHH1, ANKMY2, SLAIN1, ARHGAP1, RINT1, ALDH5A1, TRIP11, SHD, TMEM63A, CHP1, ACP1, SZRD1, NECAP1, ERBB3, PLCD3, ZCCHC17, ZNF74, VIPAS39, DMPK, ZNF106, MTFP1, MOXD1, TAPT1, DZANK1, ARL6IP6, RFC5, PREX1, ZNF608, RFTN2, CFAP263, TRIM8, SMTN, LIAS, VPS37C, ZNF704, VWA1, PPP1R14B, MOG, NCAPD2, SYT3, SPG21, DOT1L, CXXC1, FIBP, SNAPC4, IDH3B, SIRT5, FAABTP, PPM1G, ATP6V1G1, JUP, ADORA2A, NFASC, SLC38A3, TTYH2, NRN1, ADGRA1, MPI, EMC1, LARP7, MYO1F, KCNJ10, CMTM3, KIF19, SELENON, PSMB2, NDUFA7, RNASET2, COL6A1, NDUFV1, GNA12, MEST, KCNK4, SNU13, HOPX, PABPC1L, MATCAP1, RAPGEF5, IAH1, CERCAM, TRAP1, P2RX7, SCN3B, ARHGEF37, CAVIN1, C1orf198, PARN, PTGDR2, NDUFA5, IMMT, VMA22, MDH2, RNF157, TRAPPC9, LNPK, FAM53B, DYNC2LI1, TEAD2, GSTA4, PIK3C2B, ATP6V1C1, CDKL1, PNPO, MEAF6, ZNRD2, IFT38, DHX35, GOSR2, SEMA4D, WDR6, PGPEP1, TMCC3, KRT222, YY1, SIDT1, GRN, NUDT2, COL26A1, SCAP, RNF114, GPR146, ATP6V1G2, JAZF1, TMEM184B, METTL25B, ZFAND1, SLC25A18, QDPR, TSTD1, A2ML1, SWAP70, SFXN5, MAL2, DOP1A, SLC45A3, CCNG1, CPPED1, NICN1, IL17RA, FARSA, DOCK5, SPP1, DHPS, TMEM278, IPO8, MAP2K7, CNTN3, SMYD5, INPP5D, NUP188, TACO1, AMN1, THUMPD3, NWD1, PLEC, ATRNL1, KHNYN, P4HB, TPRG1L, SLC4A2, TGFBI, IQGAP1, SLC4A1AP, CACNG8, LSP1, MS4A7, ZBTB47, DDX23, CABLES2, JUND, CHD1L, ZCCHC24, HPR, TMEM170A, CPQ, PBXIP1, HPCA, CHST3, AP1S1, MICALL1, PHYHD1, CERS1, HIRA, SSNA1, PHACTR4, CERS2, DNAJC30, RHOV, GJC1, DPY19L2, YKT6, STX4, WHRN, TUBG2, RNF213, DLG5, ADAM22, BCAM, KYAT1, NME1, TGFB1I1, NFKBIA, RAF1, EIF3B, INPPL1, TTLL1, MTR, PRSS16, CRMP1, PTGES2, SLC17A6, CLASRP, CEP41, MAST2, NAP1L5, NCOA5, LRCH3, BRD9, MATN2, UNC119B, PACSIN2, CDK11A, CLDN15, SNAPC5, RPAIN, PRAG1, TUBA1B, SPECC1L, EHD2, PMS2, SYNGR2, NCKIPSD, UNC79, HOMER3, CLSTN3, AZGP1, RBPMS2, TSC22D4, PITRM1, MYL12A, DENND2A, FBL, PTGES3L-AARSD1, MRS2, STX1B, COL9A2, PPP4R2, TTLL12, C1QTNF4, CD82, SLC38A2, EARS2, LRRC58, RAD51C, LMTK1, STAT5A, CIPC, GRIA4, POLD1, ATP5MC1, NPFF, GPR37, IL17RE, GLOD4, YWHAH, PAK4, GOLT1B, DHRS4L2, THPO, EFCAB7, FGF9, DDA1, SPHK1, CLIP2, ARAP1, HMG20B, ABITRAM, TM2D1, HACE1, SLC25A3, TAX1BP3, PEF1, PPDPF, SMAP2, MPV17L2, CACNA1B, IRF2BP2, MPND, NPM3, COPS7A, NOP53, TCERG1, FGF12, MSH2, NTN4, KCTD13, ERBIN, SLCO3A1, BOK, NINJ2, NDFIP1, IL1R1, AAGAB, SHB, GLIPR2, FEZ1, ANKRD16, SCIN, KLHL24, TCIRG1, CCDC80, WDR1, KCTD21, VWA5B2, PSMG1, SDAD1, ADPRHL1, RIIAD1, IFIT2, ATG4C, DCBLD1, PKN3, CAND2, NIBAN2, RNF130, TUBB, POU3F3, ZNF652, DMAC2, B3GALNT1, COLQ, NES, C17orf58, ACADVL, RIN3, GSDMD, TMC6, LRIG1, CENPB, NUDT21, TARS3, JMJD4, CCDC32, CIAPIN1, GIPR, MMP14, ANKRD40, SEZ6L2, CACFD1, LYNX1, MYADML2, ME3, KLHL35, HAP1, LRRC8B, PPP2R1A, ZHX1, MTMR10, CXCL16, STARD7, PRR18, STAG1, OSBPL2, OGFOD1, ZNF593, SYT5, DDIT3, SPRYD7, YWHAB, RNF13, ICOSLG, HIGD1B, NLK, RASSF8, BPGM, CERS4, CTCF, AMACR, WBP1L, HIP1R, CARHSP1, ANAPC4, FXYD5, MDGA1, TIMCC, DBNL, MEPCE, COA1, RTN3, PRMT2, KANK2, NEU1

Column: Table_3.XLSX-Tangles-symbol
Caption: Supplementary Table **3**  Click here for additional data file
Genes (479): ZNF32, RANBP1, PREX1, B4GALNT4, GNA12, STXBP1, ZNF518A, UNC79, ZSCAN18, COA1, SLC4A11, GOLT1B, ATP6V1A, FRAT2, HACE1, PTGR3, SSU72, HABP4, CFAP69, C17orf58, TAX1BP3, NUDT2, FURIN, SLC4A2, FAABTP, ZBTB7B, UBE2L3, MPI, GRIA4, ZNF592, GAS2L1, TEPSIN, KCTD11, SZRD1, EMC1, IP6K2, DPY19L2, TUBA1B, SYT5, SLC15A3, NACC1, HSPA4L, FBXO2, ERBIN, TIGD7, LAMA5, STARD7, SPACA6, U2AF1, PFN2, THPO, NFATC3, AADAT, DDHD1, HAP1, SHC2, GABARAPL1, NAGLU, GEMIN5, DMPK, MRPS27, PRR13, GPSM1, YWHAH, ZCCHC17, A2ML1, GPX1, RINT1, SSNA1, STXBP6, UCKL1, SELENOP, ALS2CL, JUND, ITPK1, TRIM66, HOPX, CCDC88B, VTA1, NKD2, IFIT2, CEP41, KIAA0930, PNPLA6, PRPF4, MIGA1, LAMB2, TMEM107, MSH2, HMG20A, OGFOD1, CCT6A, ME3, CDK2AP1, FBL, ARRDC2, HMG20B, LARP7, CLN8, HIGD1B, PLEKHB2, MEST, SRD5A1, MED29, MAL2, MAP3K11, NLK, CXXC1, RPS6KB2, ZNF841, ZNF688, NKX6-2, ASPH, SAT2, LRRC8B, MS4A7, EIF3B, EZR, GRN, GYPC, FAM124A, PAK4, METTL25B, CENPB, EHD1, APTX, TMPRSS5, CBS, TMC6, CNTN3, EIF2B1, SPECC1L, BOK, HEXIM1, TUBG2, ANKRD40, CHDH, TSC22D2, MRPL23, CLASRP, MICALL1, NUPR1, CAPZB, TRABD, DUSP5, GOSR2, HEXD, LDLRAD3, PPP1R1A, C4A, GFM2, MT1E, LRCH3, NPFF, POLD1, CHRNB2, ZFAND1, QDPR, STAG1, SHKBP1, ZNF467, DDB2, GNA11, NDE1, DBNL, EPS15L1, NIBAN2, COL6A1, GSDMD, AKT1, CCNO, CPQ, HMGN2, ABRACL, FAAP20, ATP6V1C1, SIPA1, FAM53B, HARS2, TSPYL5, CIAPIN1, YKT6, PLCE1, RNF130, B3GALNT1, NUPR2, TMEM120A, SUN2, EML6, SIRT5, ZNF704, CACFD1, CHRAC1, MEPCE, NAP1L5, EIF2B3, KRT222, BCL7C, DCXR, CCDC9B, MDGA1, PITRM1, PPP4R2, FAM131C, SPCS1, AP1S1, RTN3, CYB5R2, TREX1, NPAT, TCERG1, PNMA8A, NDFIP1, TRAPPC9, ZBTB47, ZNF304, COPS7A, CAMK4, PRSS16, CEP83, PIDD1, LETMD1, HOMER3, ACSL3, ATP6V1E1, SOX10, SMTN, PIK3C2B, ZNF471, NHLRC3, CLDN15, ST6GAL2, ZSWIM7, SCN3B, MAP2K7, TGFBI, PAXX, NAA38, SORBS3, NECAP1, TRIM8, LNPK, DYNC2LI1, JUP, FGF12, VASP, BAD, NDUFA5, SLC38A3, MFSD6, EHD2, ANKMY2, CCNG1, CLIP2, MROH6, CLCN7, PBXIP1, GSTA4, UBXN11, ZNF333, PRMT8, ZNF768, IFT140, RIPOR3, RFC5, ATP6V1G1, SPCS3, MAF1, NFKBIA, SLC25A3, MEAF6, PHYHD1, PLEKHO1, CPM, PDCD6, ABCA7, NUDT21, ADAM22, DDX25, DDX23, RNASEH2C, SLC4A1AP, MVB12B, BPGM, PDPN, ACTG1, SPHK1, SIGIRR, SPG21, GNG4, CRMP1, CTCF, IMMT, CFAP263, ECE1, MTR, TGFB1I1, ALDH5A1, KLHL17, YY1, DHRS4L2, ARAP1, GUCD1, PPDPF, VEGFB, CD151, NIPSNAP1, SMG5, VMA22, SETD1A, FZD9, GSKIP, ANKRD30B, EID2B, PGPEP1, CCDC32, MDH2, SRRT, FLOT1, SPON2, CCDC97, COLQ, UNC5B, TMEM184B, VPS28, PPP1R14B, AP2B1, PKMYT1, CAB39L, HSD11B2, P2RY11, LIAS, SEMA6D, LMTK1, SLCO3A1, STX4, DZANK1, TMEM255B, QPRT, MRS2, DENND2A, AEN, SCG3, NALCN, LRRC4B, SKIC8, TREM2, SC5D, ZNF652, TRAPPC2L, MAPKAP1, CYP26B1, LRCH4, SLC25A11, PHF19, DBF4B, PLEKHB1, TEAD2, FAM234B, CTDNEP1, VIPAS39, RPLP2, ZNF382, ACP1, ZNF787, PICK1, RABEP2, ADAM33, TUBB3, NUP62, SYNGR2, PAFAH1B3, PDLIM4, GLOD4, BCL2L1, CERS1, SLC25A18, ZNF205, EPHB6, ZNF580, POLDIP3, APBB3, SNX33, NKIRAS1, PPM1G, NWD1, EEIG2, CHP1, PXDC1, INPPL1, NCKAP5L, SCRIB, TOP1MT, CAPN15, SLC25A1, ABCA5, NES, CDK18, ARHGAP1, PCYOX1L, ANLN, PACSIN3, PINLYP, MVB12A, WBP1L, AASDHPPT, ZNF334, TMCC2, PURA, ANXA7, GTF2H3, DHX35, GALNT11, GIPR, GJC1, IRF3, ASB2, LTBP3, RNPEPL1, ADORA2A, KTN1, MTG1, MDK, NSUN2, AFMID, CMTM3, PIAS4, IDH3A, MTMR7, PPIP5K2, SS18L1, NOTCH4, HMBOX1, PLIN3, PADI2, ZNF212, NDUFA7, MYO9B, STARD10, PAAF1, PPP6R2, RAB13, ACADSB, BDH1, NDUFB5, COL27A1, SDSL, PDLIM2, PIGZ, GOPC, SLC38A2, MCRS1, TNFSF12, NRIP2, MPST, PRAG1, KIAA0319, IFT38, RAF1, GLTP, MATCAP1, TNIP2, NRN1, UCK1, PLEKHA4, ABITRAM, DOT1L, BRAT1, SLC25A48, NIPAL2, ACADVL, DOP1A, HSPA2, C1QTNF5, LRP2BP, MIF4GD, AGPAT1, AXIN1, WNT10B
